Source: Rummagene, which extracts columns of genes from supplementary tables. Genes are given as human symbols even where the study used another organism, and not in the table's order.

Genes (54): ABAT, ABCC8, ACADSB, AGR2, AGR3, ANKRA2, ANXA9, ART3, B3GNT5, CA12, CCDC170, CDK2AP1, CLSTN2, DACH1, DCPH1, DNALI1, ERBB4, ESR1, EVL, FBP1, FOXA1, FOXC1, FOXL1, FSIP1, GATA3, GFRA1, IFRD1, INPP4B, KDM4B, MACIR, MATN4, MLPH, MTHFD1L, MYB, NAT1, P4HTM, PADI2, PPP1R14C, PSAT1, RERG, SCUBE2, SLC39A6, SLC44A4, SLC7A8, SRARP, SRSF12, TBC1D9, TFF3, THSD4, TTLL4, VGLL1, WWP1, XBP1, ZMYND10
Column: Table_1.XLSX-BRCA-ER_RF_rSNFi-feature_name
Caption: models are summarized in Table 4, while LSVM models performance is detailed in the **Supplementary Tables**  Click here for additional data file

Genes (290): ABAT, ABCC8, ABTB2, ACADSB, ACE2, ACOT4, AFF3, AGR2, AGR3, AK8, AMER1, ANKRA2, ANKRD42, ANLN, ANXA9, APBB2, AR, ARSG, ART3, ASPM, ATOSA, ATP11A, ATP5MC2, ATP7B, AURKB, B3GNT5, BBOF1, BBS1, BBS4, BCAS1, BCAS4, BCL11A, BCL2, BLM, BORCS7, BPIFB1, BTF3, BTG3, BUB1, C21orf91, CA12, CAMLG, CCDC170, CCDC82, CCNA2, CCNE1, CCNH, CDC20, CDC45, CDCA2, CDCA5, CDCA7, CDCA8, CDK2AP1, CENPA, CENPF, CENPI, CENPN, CENPO, CENPW, CEP55, CERS6, CHAD, CHCHD5, CHEK1, CHODL, CIRBP, CLSTN2, CMBL, CRIP1, CSRP2, CTPS1, CTSV, CXXC5, CYB5D2, CYP4B1, DACH1, DCPH1, DEPDC1, DLGAP5, DNAH7, DNAI7, DNAJC12, DNALI1, DONSON, DRC3, DSC2, DYNLRB2, E2F2, E2F3, EAPP, EFCC1, EGFR, EGLN1, EML4, EPB41L5, ERBB4, ERGIC1, ESR1, EVL, EXO1, EXOC6, FAAH, FAM171A1, FAM174A, FAM234B, FANCA, FANCB, FBP1, FGD3, FOXA1, FOXC1, FOXL1, FSIP1, FUT8, FZD9, GABRP, GAMT, GASK1B, GATA3, GFRA1, GFRA3, GLIPR2, GP2, GREB1, H1-1, HAPLN3, HID1, HMGA1, HORMAD1, HPDL, IFRD1, IGFALS, IGFBP4, IL12RB2, IL22RA2, IL6ST, INPP4B, INPP5J, KCMF1, KCNG1, KCNK15, KCNK5, KCNN4, KCTD6, KDM4B, KIF14, KIF2C, KLF11, KLHDC1, KRT16, KRT18, LANCL3, LBR, LEMD1, LPIN1, LRBA, LRP8, LRRC17, LRRC56, MACIR, MAGED2, MAPT, MARVELD2, MAST4, MATN4, MCM10, MCM7, MELK, MLPH, MRAS, MSL3, MTFR2, MTHFD1L, MTMR2, MYB, MYG1, MYO5C, NASP, NAT1, NCS1, NDC80, NDUFAF4, NECTIN2, NEK10, NOSTRIN, NR2E3, NUDT12, ORC1, ORC6, P4HTM, PADI2, PAK1IP1, PARD6B, PCP2, PDK1, PFDN5, PGR, PHGDH, PIMREG, PJA2, PLOD1, POLR2F, PPP1R14C, PREX1, PRKD3, PRKX, PRR15, PSAT1, PSME4, PSMG1, PTCHD1, RAB17, RAD54L, RALGPS2, RASAL1, REEP5, RERG, RETREG1, RGMA, RHCG, RNF103, RNF145, ROPN1, ROPN1B, RRP1B, RUNDC1, SCUBE2, SFT2D2, SIDT1, SLC16A6, SLC22A5, SLC39A6, SLC44A4, SLC6A14, SLC7A8, SMCO4, SMIM14, SOX11, SPDEF, SRARP, SRPK1, SRSF12, STARD10, STIL, STOX2, SUSD3, SUV39H2, SYBU, SYTL4, TBC1D9, TFF3, THSD4, TICRR, TIGD2, TLE3, TMBIM4, TMC4, TMEM123, TMEM144, TMEM25, TNS2, TPBG, TPX2, TRIM2, TSPAN1, TTC7A, TTC8, TTK, TTLL4, UBXN10, UCK2, UGCG, UGT8, UQCRH, USB1, USP6NL, VGLL1, WDR19, WFS1, WWP1, XBP1, YBX1, YEATS2, ZFYVE16, ZMYND10, ZNF280C, ZNF286A, ZNF552, ZNF695
Column: Table_1.XLSX-BRCA-subtypes_RF_rSNFi-feature_name
Caption: models are summarized in Table 4, while LSVM models performance is detailed in the **Supplementary Tables**  Click here for additional data file

Paper: PMC7340129
